Gene lists read by software from the paper's tables and supplementary files (Rummagene). Names were converted to human gene symbols, whatever the organism studied; row order is not kept.

Genes (21): ARHGAP24 DHX58 FTH1 IFIH1 IFNAR2 IRF3 IRF5 IRF7 IRF8 MSI1 NLRP3 RACK1 RIGI SNAP29 STAT1 STAT2 TBK1 TRAF6 TRIM25 TXNL1 UBXN1
Column: fmicb-12-790191.nxml--Interaction_partner
Caption: will be discussed. All cellular proteins interacted with paramyxovirus accessory proteins were summarized in **Table 1**  List of cellular proteins interacted with paramyxovirus accessory proteinsIKKαIRF7TRAF6RIG-IMDA5UBXN1PP1α/γLGP2TBK1IKKεIRF3IRF5IRF8p65NLRP3Caspase-1IFNAR2STAT1STAT2RACK1DDBTRIM25Tetherinp53p73TXNL1CacyBP/SIPMSI1FTH1SNAP29

Paper: PMC8841848
